Paper: PMC13542564
Gene lists read by software from the paper's tables and supplementary files (Rummagene). Names were converted to human gene symbols, whatever the organism studied; row order is not kept.

Column: JCMM-30-e71344-s002.docx-0-name
Genes (30): ITGB1, ACADS, ALB, IL2, CANX, GALK1, ABCB1, HSP90AB1, IL10, CASP3, RUVBL1, DHFR, APP, TYMS, AKR1B1, NPC2, PPP1CA, MMP9, CTNNB1, ACE, MTOR, HRAS, CHAT, CTSD, JUN, HSD11B1, GRB2, CCND1, TNF, GART
